Source: Rummagene, which extracts columns of genes from supplementary tables. Genes are given as human symbols even where the study used another organism, and not in the table's order.

Genes (8): COL10A1 COL11A1 COL11A2 COL1A1 COL1A2 COL2A1 COL9A1 COL9A2
Column: Table_2.docx-0-Gene
Caption: dysplasia, and osteoporosis. The clinical manifestations of three boys (P.11, P.12, P.13 shown in **Table S2**)  Click here for additional data file

Genes (14): ACAN ARSL COMP CPAP FAM111A FBN1 FGFR3 KIF22 NPR2 PTH1R RUNX2 SHOX TRAPPC2 TRPV4
Column: Table_1.docx-0-Gene
Caption: = 1, and pathogenic copy number variant (CNV) (n = 1) (Figure 1 and **Table S1**)  Click here for additional data file

Paper: PMC8889571
